Source: Rummagene, which extracts columns of genes from supplementary tables. Genes are given as human symbols even where the study used another organism, and not in the table's order.

Genes (17): ATP13A2, SRM, ODC1, PAOX, OAZ1, ARG1, OAZ3, AZIN1, SMOX, SMS, AGMAT, SAT2, AMD1, OAZ2, AOC1, SAT1, AZIN2
Column: Table1.xlsx-Sheet1-Supplemental_Table_S1_17_Polyamines_metabolism-associated_genes

Paper: PMC12350266
